Gene lists read by software from the paper's tables and supplementary files (Rummagene). Names were converted to human gene symbols, whatever the organism studied; row order is not kept.

Genes (7): PRB3, GPANK1, MSH5, RPS5, CLIC1, PSMD1, C6orf47
Column: media-1.pdf-3-Site

Paper: PMC10925149
